Paper: PMC9649669
Source: Rummagene, which extracts columns of genes from supplementary tables. Genes are given as human symbols even where the study used another organism, and not in the table's order.

Column: 41419_2022_5392_MOESM9_ESM.docx-0-Gene_name
Caption: Table S3
Genes (19): FOXM1 NR1H3 CDK1 CCNE2 ACTB SKP2 BIRC5 AURKA CENPA PLK1 CCNB2 NR1D2 AURKB BUB1 CENPF CCNB1 NR1D1 RRM2 CCNA2
